Gene lists read by software from the paper's tables and supplementary files (Rummagene). Names were converted to human gene symbols, whatever the organism studied; row order is not kept.

Genes (14): BCR CCND1 CCND3 CCNE1 CDK4 EGFR ERBB2 HMGA2 KMT2A MDM2 MDM4 MYC MYCN PDGFRA
Column: 41467_2018_8200_MOESM7_ESM.csv--Probe
Caption: data are not sufficient to directly test this hypothesis, we analyzed AA predictions in 4**5**  Supplementary Data 5

Genes (59): ARNT BCL11A BIRC3 BRD4 BRIP1 CCND1 CCND2 CCNE1 CD79B CDK4 CDK6 CDX2 CHCHD7 CLTC COL1A1 COX6C DNM2 EGFR ERBB2 EXT1 FGFR1 FLT3 HEY1 HLF HMGA2 HOOK3 JUN KAT6B KRAS LYL1 MDM2 MDM4 MET MITF MSI2 MYC MYCL MYCN NCOA2 NKX2-1 NOTCH2 NSD3 PDGFRA PLAG1 PPARG PRDM1 RAD21 RNF43 SDC4 SDHC SOX2 TBL1XR1 TCEA1 TERT THRAP3 TNFAIP3 TPM4 TRRAP UBR5
Column: 41467_2018_8200_MOESM11_ESM.xlsx-SourceDataFig2g-Enriched_oncogene
Caption: Source Data

Paper: PMC6344493
